Gene lists read by software from the paper's tables and supplementary files (Rummagene). Names were converted to human gene symbols, whatever the organism studied; row order is not kept.

Genes (6): CXCL8, IL10, IL1B, IL6, PPARG, TNF
Column: 41598_2025_Article_30231.nxml-Table_1-Target_gene

Paper: PMC12780184
